Gene lists read by software from the paper's tables and supplementary files (Rummagene). Names were converted to human gene symbols, whatever the organism studied; row order is not kept.

Genes (42): AHR, B2M, BACH2, BANK1, BTN3A1, BTN3A2, CCL5, CD40, CD58, CD79A, CD79B, CLEC5A, CX3CL1, CXCL10, CYBB, EDNRB, ENTPD1, EVI2B, FOXP3, FUCA1, GPNMB, GZMA, HLA-DPA1, HLA-DPB1, HS3ST2, HSD17B11, ICAM1, IFIT2, IFIT3, IL10, IL12A, IL1A, IL1B, IL2RA, IL32, IRF7, ISG20, ITGB2, LAIR1, LGMN, LILRA4, MX2
Column: 10238_2024_1403_MOESM8_ESM.pdf-0-Gene

Paper: PMC11383843
